Paper: PMC4535874
Gene lists read by software from the paper's tables and supplementary files (Rummagene). Names were converted to human gene symbols, whatever the organism studied; row order is not kept.

Column: main.nxml--CD_number_name
Caption: pMSCs by showing positive staining for the presence of intracellular CCR8, CCR10 and CCR11 (**Table 2**)  Chemokine receptor display by bmMSCs, hpMSCs and UCCSsCCR1CCR3CCR5CCR8CCR10CCR11CXCR3CXCR4
Genes (11): ALCAM, CD34, CD44, ICAM3, ITGA5, ITGB1, MCAM, NT5E, PECAM1, PTPRC, THY1

Column: main.nxml--Chemokine_receptor
Caption: pMSCs by showing positive staining for the presence of intracellular CCR8, CCR10 and CCR11 (**Table 2**)  Chemokine receptor display by bmMSCs, hpMSCs and UCCSsCCR1CCR3CCR5CCR8CCR10CCR11CXCR3CXCR4
Genes (8): ACKR4, CCR1, CCR10, CCR3, CCR5, CCR8, CXCR3, CXCR4
